Paper: PMC10593379
Gene lists read by software from the paper's tables and supplementary files (Rummagene). Names were converted to human gene symbols, whatever the organism studied; row order is not kept.

Column: 0104-5970-hcsm-30-e2023051.nxml--Grupos
Caption: grupo, género por grupo familiar y duración de la visita se muestran en la **Tabla 1**  : Información de los miembros de los visitantes de cada grupo familiar (G) y duración de la visitaG1G2G3G4G5G6G7G8G9G10Total
Genes (6): BAG6 PRB3 GPANK1 CLIC1 MSH5 C6orf47
